Paper: PMC12052852
Gene lists read by software from the paper's tables and supplementary files (Rummagene). Names were converted to human gene symbols, whatever the organism studied; row order is not kept.

Column: IID3-13-e70169.nxml-Table_1-Protein
Genes (7): ALB, ATP5MK, CP, CRP, HEPH, SERPINA1, TTR
